Paper: PMC4507283
Gene lists read by software from the paper's tables and supplementary files (Rummagene). Names were converted to human gene symbols, whatever the organism studied; row order is not kept.

Column: mmc1.xlsx-Recessive_Homozygous-Annotate_Transcripts
Caption: Supplementary Table 2
Genes (17): ATP4B, KIAA1671, PEBP4, HAGH, PKD1, APOB, NME8, HAL, KRT32, MROH5, REP15, KNOP1, PLVAP, RBFOX1, LILRB5, SBF1, OR2D2
